Source: Rummagene, which extracts columns of genes from supplementary tables. Genes are given as human symbols even where the study used another organism, and not in the table's order.

Genes (8): ACTA2 CCN2 COL1A1 COL3A1 DCN FN1 MMP1 MMP13
Column: ijms-23-06689.nxml--Gene; ijms-23-06689.nxml--Target_Gene
Caption: (DCN), and matrix metalloproteinases-1 (MMP1) and -13 (MMP13). The primer pairs are listed in **Table 2**  Primer pairs for TGF-β-induced fibroproliferative gene targets18SCOL1A1COL3A1DCNACTA2CTGFFN1MMP1MMP13

Paper: PMC9223605
